Paper: PMC3124423
Gene lists read by software from the paper's tables and supplementary files (Rummagene). Names were converted to human gene symbols, whatever the organism studied; row order is not kept.

Column: 1471-2172-12-35.nxml--Target_Gene
Caption: Primers are described in Table **1**  List of primers used for qualitative and quantitative PCR studiesCD29CD49aCD49bCD49cCD49dCD49eCD49fCD41CD51CD61bFGFGM-CSFGAPDHHeparanaseHGFMMP2MMP9PIGFTWEAKVEGFa164VEGF-BVEGFR1VEGFR2
Genes (15): PIGF, MMP9, MMP2, ITGA2B, ITGB3, TNFSF12, ITGA6, HGF, ITGA5, KDR, ITGAV, ITGB1, ITGA1, GAPDH, FLT1
